Source: Rummagene, which extracts columns of genes from supplementary tables. Genes are given as human symbols even where the study used another organism, and not in the table's order.

Genes (6): CDK4, AKT1, STAT3, MDM2, PRRT2, HDAC9
Column: pone.0097213.s005.xlsx-Sheet1-Unnamed_1
Caption: us by Dr. David Solit, MSKCC [17], was perturbed with 10 small molecule inhibitors (**table S1**)  A list of the drugs used to perturb a melanoma cell line and the doses used, both singly and in all pairwise combinations. (XLSX)  Click here for additional data file

Paper: PMC4264691
